Paper: PMC10061723
Source: Rummagene, which extracts columns of genes from supplementary tables. Genes are given as human symbols even where the study used another organism, and not in the table's order.

Column: 40246_2023_478_MOESM1_ESM.xlsx-ST3-MIR6891_validated_targets_lost
Caption: Initially, we identified 3**1**  Additional file 1: Table S1. miRNA SNPs in summary statistics. Table S2. RNAfold rs1414273 effects. Table S3. MIR6891 validated targets lost. Table S4. MIR6891-predicted targets lost. Table S5. Candidate SNPs in flanking regions of miRNA precursors. Table S6. miRNA gain/loss rs6742. Table S7. Independent SNPs. Table S8. miRNA gain/loss independent SNPs. Table S9. Functional prioritisation. Table S10. miRNA-associated SNP candidates. Table S11. List of IMSGC data files referenced
Genes (27): DUSP10 CENPM PCDH17 DAAM1 GREM2 SZRD1 LYRM7 NPR1 AKT3 PLA2G2C ATP2B4 ATXN3L SLC6A20 SPA17 CRK HMGB1 SLFN12 FAM9C ATXN3 HLCS TMEM178B TBC1D13 PGM3 TRIM35 HMGCLL1 URM1 ERBB2

Column: 40246_2023_478_MOESM1_ESM.xlsx-ST3-Unnamed_3
Genes (31): ZNF512B SHROOM4 TRIM35 DPH3 ABL2 TXNL1 ATP2B4 PEX2 PCDH17 LMAN1 FAM9C CTNNA3 MED28 AHCY URM1 HLCS PIWIL2 RBM25 TMEM178B CAMK2N1 PLA2G2C NPR1 HMGB1 CRK LTB4R2 TTLL11 SLFN12L NCR3LG1 SLFN12 SMAD4 MRPL37

Column: 40246_2023_478_MOESM1_ESM.xlsx-ST3-Unnamed_6
Genes (58): AHCY CLTC DNAJA1 STX1B RBM25 IGDCC3 PEX2 TM4SF1 CEP15 ERBB2 ARID3B ABLIM1 ZSCAN22 CRK ABL2 ZSWIM9 PARL TNPO2 MIDN CTNNA3 ATXN3 URM1 CXCL12 SMAD2 NCR3LG1 LIMA1 DHX33 MED28 SHROOM4 TTLL11 CDC23 TNFRSF1B KCNN1 MGAT5 CAMK2N1 VLDLR HMGB1 DUSP10 TMEM178B ZNF551 RCOR1 MCUR1 PIWIL2 SZRD1 LMAN1 WASF2 MAGEB4 ZNF512B SMAD4 FAM9C PLA2G2C SLX4 CENPM PCDH17 DPH3 TBC1D13 LRRC57 SLFN12L

Column: 40246_2023_478_MOESM1_ESM.xlsx-ST4-MIR6891_predicted_targets_lost
Genes (840): SNX21 ANKRD11 TGFBR1 CROCC PDPK1 L1TD1 KCNQ2 ZNF501 ULBP1 MXRA7 POM121 PERM1 OR5C1 ZNF395 WFDC13 CYB5R4 IRF8 GSX2 SERPINA3 C1orf216 TINF2 GNGT1 MSRB2 PRDM12 TPST2 SEC16A CAMKV NAMPT BRMS1L SMIM13 ZFYVE27 MAU2 KCNQ3 PALS1 GCSH NOTCH2 CEP41 RNFT2 GBP2 C9orf85 PPP1R3E FOXK1 OSTF1 ZBTB8B TNFSF14 AGPS AHSG DCUN1D4 IFT38 ADGRD2 GAS2L3 ELFN2 CAPRIN1 MAGED2 MAB21L3 BTRC CACNG8 EEF2KMT MBL2 SNTN TMEM164 PDXK ARHGAP35 NIPAL4 TP53INP2 VPS37A SRPK1 ZFYVE26 ENTPD7 UBN2 AIG1 CCAR1 EHD2 NUDCD1 BTN3A1 APOOL BAG2 ABHD14A-ACY1 PSTPIP2 TMEM181 ZNF621 SHISA9 RPF2 CCDC69 ABHD17A KLHL36 PARM1 PGGHG DOCK9 MAP4K5 GAPVD1 NEMP2 LYRM4 TAP2 NLE1 SEMA4F SMARCC2 ELOC SLC8A3 CDC73 BRD3 PRMT2 PEX11G SLC38A1 SH3GLB1 PLEKHG4B MAP2K1 SLC13A5 PGM2 TEX9 DCBLD1 NUTM2A PXN G3BP1 EMC2 ATRNL1 NDUFA11 JDP2 IL4R GEN1 NQO2 CLCN4 LGI2 CNPY1 GLDN FAM43B GPX8 PRDM5 CABP7 CLIP4 PNMA2 BTG1 DST CRIPT METRN PCDHB5 CYP11B1 MSANTD4 SERPINH1 STARD5 TMA16 ARPC2 NUDT16 AMZ1 ESRRB PHKA2 ZNF766 HHIPL1 CHRDL1 ZNF707 POLE RPH3AL CAVIN4 C1orf21 ZFR2 SNRPB2 TMEM106C TMLHE VPS37D SRPX2 SLCO3A1 RANBP3 VTA1 MAPKAPK2 HEYL TNNI1 TMEM163 TMEM53 EPM2AIP1 KCNS1 FCRL5 LRRC3 MSL2 PEAK1 NFASC TVP23C-CDRT4 ZNF445 PODNL1 STYXL2 ZNRF3 COA4 MYBPH NOSTRIN PDPN TNFRSF10D ASTN2 ANKRD50 AGAP1 KDM5A TRMT5 ARHGEF37 MICU1 ADGRF1 YARS2 DVL1 PPIC CPSF7 LTO1 NAA25 TMED7 SAP30L AKNA CSRNP3 LRRC20 MKLN1 FAM168A GABRB2 SNX30 INSYN2B CLEC2D PEX26 ZBTB10 KDELR1 GDNF PLXNA4 MEF2D MYNN ZNF514 TNFRSF9 PIK3R3 ADCYAP1R1 ATPSCKMT DENND1A NOP9 ATP2B2 USP9X WNT7B DNAJC15 WT1 ADAP2 PARVG ZFY DHODH PGAM5 TNFRSF11A DUSP22 CDKN2B FOXI1 MAPK9 TLE4 RBFOX2 PHYHIPL FAM86B1 KLK2 HMGXB4 PIAS1 VEGFD PGM2L1 CLNK DCN GNAS HEG1 ELOF1 CHRAC1 GPR160 NFATC4 GMFB GNL1 LPCAT1 EME1 RNF157 CUL5 GUCD1 CDK10 CAMK2A ANKH THTPA ZWILCH TNMD CNTN2 NBPF12 PAK5 PLEKHG3 STRC HIP1 GRIN2A CCDC190 SERPINE1 B4GALT5 RASGEF1A JAK3 TIMM10B LUZP1 SCUBE1 DYNLL1 MYEOV ARHGEF33 MAP2K6 NUTM2B RNF130 SEM1 MMGT1 MGST3 EPPIN-WFDC6 LARP1 RSF1 ADCY1 LHX5 ZNF493 EHF ADAM23 HPSE2 PTPRT CYP11B2 PLEKHO1 HNRNPDL SMO REEP5 HMGN2 KCTD16 MAN2A2 NUAK1 DSC1 ZNF789 TMEM120B SDC3 SYT9 FKBP15 DIPK2B ATRN DRC8 PPP2R2C PRPF4 ZNF324 COX19 ZNF322 ZNF607 DENND4A WDR20 KCTD13 KLK3 POU2F2 EYA2 GABRA4 FERRY3 C2CD4A BTN3A2 NKPD1 DMXL1 MAN1A2 ZDHHC3 CFAP92 CALU DENND2A MELK GABBR1 MTCL2 ZBTB37 ZNF599 OAZ2 ZNF197 SAMD4A ABCD2 BECN1 MRPL43 PHF8 IL6ST PARD3 CRISP1 ORAI2 PAPLN PARVA HLA-DPB1 EFEMP2 CTBP1 RAPGEF3 WDFY2 ZNF431 LAMP2 SOX30 GAD2 EBF3 TGOLN2 CAV2 ZNF333 ID4 VPS53 HAGHL ZNF283 ZNF594 ARHGEF7 FEM1B ZBTB25 PCYT1A CLSTN2 PPM1M CYB5D1 GMPS TMEM221 GATD3 CORO2B DPY19L3 KIF6 TIGAR POLR3H DIO1 PWWP2A APP ACY1 MRPL2 SCML4 NUP42 ERCC6L2 SLC36A2 GANC RAPGEF5 RNF144B RNASE7 MESP1 FBXO36 PTPN4 CSRP1 LIMD1 KRT6B ANGPT2 KLF2 DCP2 PRELID2 RNF168 RRM2 SCNM1 GMPPB SCRN3 PTK7 AR SCN8A TIGIT CALML4 SH3PXD2B ONECUT2 TTL CEP57L1 RELB NT5C1A CSRNP2 NRSN2 SCAF11 TCP11L2 ZNF367 ZG16 HIF1A CNNM2 P2RY2 FN1 TP73 DAP3 TNFRSF1A CDC7 NAP1L1 KBTBD12 PRRX1 C1orf226 OLFML2A TGFBI SSUH2 NWD1 ERMN PPM1K CYP27A1 UQCRQ KLHDC8A INHBC DMRT2 C5orf63 RPS6 ZNF880 C21orf58 CCR7 LYPLA1 NKX3-1 ILF3 SF3B3 SELPLG SLC6A12 MIIP APOA1 ZNHIT6 TSKU PDGFA IQGAP2 AP5B1 FOXL1 MUCL3 IRGQ BEAN1 BMPR2 ENSA EVL FAM216B ILRUN DSN1 NAV2 MPRIP ZNF397 PAIP2B GPRIN2 GRAMD2A MARCHF3 DDR2 IFIT5 CDH26 RHOV COLEC10 RNF207 WIPF1 LMX1B SPATA6L KBTBD13 ATG4A IFT122 HIF1AN ULBP3 WDR33 SMARCAD1 TRPM3 UNC119B TMPRSS13 EMB CCL28 GPR55 FAM167A PPP4R2 UNC13A CCNG2 ZFP62 FMNL3 FAM120AOS NR1D2 NCKAP1 LOC102724197 ANKLE2 CLEC1A PTPN11 CNIH1 RNF148 ASPA ZEB2 GLG1 KIAA0040 PYGO2 SLC34A2 MYOZ3 TATDN3 KIF5A MRGBP ANKMY1 CRB2 TMEM179 SLC15A1 CMTM1 MON1B GASK1B CHMP1B MLIP PPP1R10 CNR2 PRR5L SPMAP2 UGDH FAM163B SRM XRCC5 GPR35 FOCAD ACTG2 ZNF81 ACTC1 RGS5 C1QTNF9B WDR31 TFPI2 POLE4 UBE2W CDON CRMP1 ORM1 SRPRB NRG1 SPICE1 ACAT1 AMOT CHRM3 SLC30A7 PRKAA2 SLC35E4 RPL27A ANGPTL7 RGS3 ZNF585A HACD1 LDLRAP1 HNF4A UBXN4 SSPN LY6G5B FAM124A CFAP44 STARD13 LTBP4 BUB3 GPATCH2L GM2A PYGO1 DYDC2 AGBL4 DPYSL5 TMED5 MDM4 ZNF548 TSPAN14 AKAP17A ABCB9 SIM1 PLD1 NT5C2 STX17 ZNF546 RBBP4 G6PC2 GADL1 GRB7 DLG3 HSDL2 MED16 OSBPL6 RASL10A SFMBT2 TMEM175 PLAAT5 MYO16 VAT1L INTS2 NFATC3 PHF20L1 ITSN1 POFUT4 NOVA2 BRCC3 CD6 RHOBTB2 REG4 HES4 SLC66A3 SEPTIN5 INSIG2 HSD17B8 PIK3CB CDS2 ADD2 CABLES2 TP53INP1 SLC7A14 TADA2B KCTD20 TMEM38A ZNF175 KRT78 TRIM44 CHD2 CTH THY1 DSE SNX20 RUSC2 ZDHHC5 WDFY1 XRRA1 SNX1 ENTREP2 GUF1 SACK1F PRDM9 RANBP10 PPT1 PXMP4 MBP CAMKK1 ZNF441 RAB3B MRO CNTNAP5 TBC1D25 DCAF4L1 SYF2 TFCP2 KIAA1755 FAP RORC ERGIC1 TRPC4 RGS17 DEPDC1 ISCU SIN3A GSK3A MYO5A GPC4 EIF4EBP1 ZNF471 SMIM11 MAP2 CEP78 TNRC18 EIF3L VEGFA ZCCHC24 SMIM3 CNKSR3 NRG2 SMU1 NECTIN1 DGAT2 LSM10 HTRA1 TGFBR2 MPZL3 ETV7 TNS3 COA1 SYTL4 INO80D NEIL2 SGPL1 OPA3 MIPOL1 ABCC3 NPSR1 PPP6C SEPTIN4 ATAD1 NUTM2D SLC4A5 VWC2 LZTS1 CREB1 MYORG SEMA3A KPNA5 KCNG4 ALG13 GNPTAB MCM9 DNAI4 LDLRAD4 ATF6 NOX5 APPL1 PRORP MAP2K4 KREMEN1 TIMELESS TUBB6 VSIG10 NDNF CLDN19 NCF4 SLA SRI POF1B QDPR BAG4 NPTN BIRC5 NEURL1 EEF1AKMT3 HSD11B1L DERL2 EPS8 TMEM215 SLC25A25 ARMC8 TRMT9B FBXL4 C2orf72 DNAJC16 NAA11 EHD4 DLGAP3 TOGARAM2 TFCP2L1 FTO WIPF2 GLYCTK ZNF225 C1orf116 NOLC1 STK3 FKTN BBS4 SLC39A11 RNMT USE1 CBX3 KCND1 NTNG1 PCCB DDX54 LNPK BLTP3A SLFN13 PDCD2 SDSL LYPD6 STAMBPL1 NPTXR PPP4R4 SPRING1 RAB30 MASP1 RNASEL MMP17 PKNOX1 AFF1 ZNF365 NCBP1 SRSF10 SLC6A7 NUTM2G EPS15L1 ARL8B ZNF575 HEPH FSTL1 SLC26A2 FOSL2 ZNF485 TRABD2B IFNLR1 HERC4 MACC1 HIPK2 CYP20A1 NUF2 NKAPD1 LSM8 VGLL2 TRIAP1 ROR1 MRS2 CORO7

Column: 40246_2023_478_MOESM1_ESM.xlsx-ST7-Unnamed_1
Genes (10): DEXI BCL2L13 CD27 SLC2A4RG ENSA EPC2 CIITA RET BCL10 CBLB
